Paper: PMC10853245
Gene lists read by software from the paper's tables and supplementary files (Rummagene). Names were converted to human gene symbols, whatever the organism studied; row order is not kept.

Column: 41467_2024_45350_MOESM4_ESM.xlsx-Supplementary_data_1-Supplementary_data_1_List_of_sgRNAs_included_in_the_CRISPR_Cas9_library_screening
Genes (197): ABRAXAS1 ALKBH2 ALKBH3 ANTXR1 APEX1 APEX2 APLF APTX ATM ATRIP ATRX BACH1 BARD1 BLM BRCA1 BRCA2 CCNH CDK7 CETN2 CHAF1A CHEK1 CHEK2 CLK2 CSH1 CSH2 DCLRE1A DCLRE1B DCLRE1C DDB1 DDB2 DEFB118 DMC1 DNA2 DUT EME1 EME2 ENDOV ENTHD1 ERCC1 ERCC2 ERCC3 ERCC4 ERCC5 EXO1 FAAP20 FAAP24 FAN1 FANCA FANCB FANCC FANCD2 FANCE FANCF FANCG FANCI FANCL FANCM FEN1 GEN1 GTF2H1 GTF2H2 GTF2H3 GTF2H4 GTF2H5 H2AX HELQ HLTF HUS1 INIP INSL6 INTS1 INTS2 INTS3 KCNV1 LIG3 LIG4 MAD2L2 MBD4 MDC1 MGMT MLH1 MLH3 MMS19 MNAT1 MPG MPLKIP MRE11 MRPL36 MSH2 MSH3 MSH4 MSH5 MSH6 MUS81 MUTYH NABP1 NABP2 NBN NEIL1 NEIL2 NEIL3 NHEJ1 NOTO NTHL1 NUDT1 OGG1 PALB2 PARP1 PARP2 PARP3 PAXIP1 PCNA PER1 PMS1 PMS2 PNKP POLB POLD1 POLD2 POLD3 POLD4 POLE POLG POLH POLI POLL POLM POLN POLQ POLR1A POLR1B PRKDC PRMT1 PRPF19 RAD17 RAD18 RAD23A RAD23B RAD50 RAD51 RAD51B RAD51C RAD51D RAD52 RAD54B RAD9A RBBP8 RDM1 RECQL RECQL4 RECQL5 REV1 REV3L RHNO1 RNF168 RNF4 RNF8 RPA1 RPA2 RPA3 RPA4 RRM2B SEM1 SETMAR SHPRH SLX1A SLX4 SMUG1 SPO11 SPRTN SSBP1 SSBP2 TDG TENT4A TOP3A TOP3B TOPBP1 TP53BP1 TREX1 TREX2 UBE2A UBE2B UBE2N UBE2V2 UIMC1 UNG UVSSA WRN XAB2 XPA XPC XRCC1 XRCC2 XRCC3 XRCC4 XRCC5 XRCC6
